Paper: PMC11785567
Gene lists read by software from the paper's tables and supplementary files (Rummagene). Names were converted to human gene symbols, whatever the organism studied; row order is not kept.

Column: main.nxml-Table_1-Name
Genes (7): MCU MCUR1 MICU1 MICU2 MICU3 SLC25A23 SMDT1
